Paper: PMC10850318
Source: Rummagene, which extracts columns of genes from supplementary tables. Genes are given as human symbols even where the study used another organism, and not in the table's order.

Column: Table_1.xlsx-Sheet1-Gene
Genes (28): BRCA2, EPHA2, ZFHX3, HDAC4, EPAS1, NOTCH3, PTEN, DOT1L, ALK, GATA3, BRD4, ZNF638, NFKBIA, MEN1, FAT1, PMS1, NOTCH2, NTRK3, TET2, EGFR, PIK3R2, SOX9, PIK3CA, BRAF, POT1, MLH1, JAK1, APC
